Source: Rummagene, which extracts columns of genes from supplementary tables. Genes are given as human symbols even where the study used another organism, and not in the table's order.

Genes (9): CD86, DMP1, DSPP, GAPDH, IL10, IL6, MRC1, RUNX2, SPP1
Column: main.nxml-Table-Gene

Paper: PMC11976592
